Source: Rummagene, which extracts columns of genes from supplementary tables. Genes are given as human symbols even where the study used another organism, and not in the table's order.

Genes (24): CD14 CD19 CD2 CD209 CD24 CD4 CD40 CD44 CD63 CD69 CD81 CD86 CD8A CD9 F3 GP9 ITGA5 ITGB1 MCAM NCAM1 PECAM1 PTPRC ROR1 SELP
Column: 41598_2020_73411_MOESM1_ESM.docx-1-MFI
Caption: shown referring to STEMI patient at pre-PCI evaluation. Uncropped membranes are shown in Fig. **S1**  Supplementary Information

Paper: PMC7527456
